Paper: PMC13761350
Gene lists read by software from the paper's tables and supplementary files (Rummagene). Names were converted to human gene symbols, whatever the organism studied; row order is not kept.

Column: v1.xml-Table_2-Gene
Genes (17): CDK2AP2 DNAH1 ENTREP3 FPGT-TNNI3K GPR143 HSPB1 MACROD2 PMEL PRKN RNF208 SLC45A2 SNRPA STARD9 TMEM132B TYR TYRP1 ZBTB7A

Column: v1.xml-Table_3-Upstream_Regulator
Genes (12): CEBPB CKAP2L CSF2 ERBB2 FOXM1 HGF IRF7 MITF NONO STAT1 TFEB TNF
